Paper: PMC9640952
Source: Rummagene, which extracts columns of genes from supplementary tables. Genes are given as human symbols even where the study used another organism, and not in the table's order.

Column: fgene-13-1035484.nxml--Gene_human
Caption: used as the reference gene. Primer sequences used in this study were listed in **Table 1**  Primersβ-ActinCALRHSPA5DDIT3BAXBCL-2CD47
Genes (5): BAX CALR CD47 DDIT3 HSPA5
